Paper: PMC6438784
Gene lists read by software from the paper's tables and supplementary files (Rummagene). Names were converted to human gene symbols, whatever the organism studied; row order is not kept.

Column: main.nxml--Enzyme
Caption: The results from the initial screening are reported in **Table 2**  Rough IC50 and volume/dose index values for inhibition of enzyme-selective substrates metabolites formation by pterostilbeneCYP2C8CYP3A4UGT1A1UGT1A6UGT1A9UGT1A8/10
Genes (5): CYP2C8, CYP3A4, UGT1A1, UGT1A6, UGT1A9
